Paper: PMC11276651
Source: Rummagene, which extracts columns of genes from supplementary tables. Genes are given as human symbols even where the study used another organism, and not in the table's order.

Column: ijms-25-07778.nxml-Table_2-Gene_Target
Genes (7): COMT, FKBP5, MAOA, MAOB, MTHFR, NR3C1, SOD2
